Paper: PMC9297333
Source: Rummagene, which extracts columns of genes from supplementary tables. Genes are given as human symbols even where the study used another organism, and not in the table's order.

Column: v1.xml-Table_2-Gene
Genes (11): AHRR ANKK1 BDNF CLOCK COMT FKBP5 IL1R2 MAOA NFKB2 RBFOX3 SLC6A4
